Paper: PMC5831943
Source: Rummagene, which extracts columns of genes from supplementary tables. Genes are given as human symbols even where the study used another organism, and not in the table's order.

Column: CRIHEM2018-5616898.nxml--Surface_antigen
Caption: limits. A HCL immunophenotype was detected in 68% of blood lymphocytes by flow cytometry (**Table 1**)  Immunophenotypes of clonal blood B-lymphocytes in a man with hairy cell leukemia1CD5CD10CD11cCD19CD20CD22CD23CD25CD45CD103FMC-7HLA-DRLambda
Genes (7): PTPRC, ITGAE, CD22, FCER2, CD5, MME, CD19
